Paper: PMC11116237 (part 1 of 2)
Source: Rummagene, which extracts columns of genes from supplementary tables. Genes are given as human symbols even where the study used another organism, and not in the table's order.

Column: 11010_2023_Article_4779.nxml-Table_2-Gene
Genes (13): FGF19, COMP, MMP13, MMP9, MMP8, COL5A1, MMP3, SOX9, MMP1, MKX, CSF3, SCX, TNC

Column: 11010_2023_4779_MOESM10_ESM.csv--A2ML1
Genes (721): AVPR1A, PANK1, STS, BCL2, GPR88, SLC35F6, GAS2, ADGRL2, CCDC68, IL17RB, FDPS, TAF9B, GPR26, MLLT11, RGS16, RPA3, PTGS2, FOXC2, STRIP2, SLC6A12, CPNE8, DTX2, GRAMD1A, ADAM8, ZNF697, IL11, TRPM2, PRRG4, IL18, ACOD1, TGFA, CCL5, ITIH5, SLC11A1, AARD, EDN3, WLS, RAP1GAP, ATP8A1, TMEM196, TLNRD1, CXCL12, C2CD2L, SLFN14, CAPSL, HIPK2, SCARA5, NABP1, MMP8, SOX5, PLPP4, WNT6, PTGR1, RAB20, MYH3, NFKBID, MUC19, ANKRD22, VEGFD, TNF, TXN, HGF, ORAI3, ZSWIM6, ADAMTSL4, PRNP, RET, CXCL6, AGTRAP, PLCB1, NFKBIA, DNMT3L, RASL12, KCNF1, NEU1, SAMD5, TMEM37, VAV3, NAMPT, NAP1L2, SQSTM1, LPCAT2, SLC7A8, RND3, AOAH, CPA6, CSF3, FAM234B, TBC1D9, RNASEK, TMEM150B, RAB27B, DPYD, TM6SF2, GLIPR1, ZNF579, MGAM, MAP3K8, MOGAT2, PPFIA4, CEP85L, WIPI1, PDE4B, TFAP2B, EDNRA, ANGPT1, CPEB3, TMC4, EYA1, S100A9, BHLHA15, BFSP1, CYBA, ZEB2, POU3F1, CA4, CNNM2, IL21R, IL4I1, MAPRE2, PCSK5, CCL2, CDKL2, PGM1, ECHDC1, ADAMTS4, IL27, SLCO4A1, OSM, UBE2L6, GCNT4, EHF, GGT5, CHDH, FRMPD4, SLC35B4, PPP1R3F, FLRT2, ETV4, P2RY6, SLC11A2, KIF6, FBXO2, TRABD2B, ATP6V0B, SLC30A1, ICOSLG, FEM1C, ATP6V1A, MARK1, WDR86, SLC39A8, HTR7, NGF, SLC45A3, SP6, ANKRD33B, BLNK, PTGER4, LENG9, PTAFR, LMOD3, RALGPS2, SGPP2, SMPDL3A, SPINK9, UBASH3B, CCDC141, LIF, ANOS1, TBC1D13, CKB, OLR1, CD83, PUDP, TMEM268, NFKBIZ, UPB1, PDZRN3, PANX1, ACHE, MYH14, CADPS2, NRG1, ACO1, MATN3, BMPER, SLC2A6, UBE2K, NINJ1, LPCAT4, RPS6KA5, ACAA2, P2RY2, FTH1, FOLR3, CRLF2, GARIN5B, GK, FLRT3, KIAA0408, MNDA, ITGB6, CA12, PLK2, SLC7A11, TSPAN12, ACAT2, DLL1, RAPGEF4, STX11, TXNRD1, SLC23A2, LHX6, SEMA6D, KCND2, IL12A, FOSB, SHC3, RAB39A, SLC10A4, CCL1, ZFAND2A, CCDC81, IL13RA2, SRGN, FERMT1, GMFG, FGF12, SORCS1, TSHZ1, FRY, SLC43A3, EPAS1, RDH10, TMED5, CYP1A1, EGFL6, RHCG, TNFAIP3, LRRTM3, MYOM2, EXTL2, TOMM7, OSGIN2, GMDS, KNG1, SAXO1, EAF2, ASCL4, YIPF4, ICA1, FTL, CD40, SERINC2, NHSL3, KCNJ12, NAB1, ABCA1, FAM217A, FER1L6, LIM2, NFKB1, KCNK5, GPR18, P2RY1, NOD2, NLRC4, PTGDS, SGSM3, SMURF1, CMTM8, PREX1, ALDH9A1, EMID1, TNFSF4, TMEM150C, RASA3, RAB5A, IKBKE, CLCN3, MBOAT7, PTGDR, IL10, PRDX1, CCDC87, RAPGEF5, NOTCH4, DRAXIN, PITRM1, SEMA3F, DHX58, ADRA2A, CXCR4, CD68, FOLR2, LGALS12, MAFA, ACTL7B, CSAD, HORMAD2, SLC29A4, FMNL1, FADS1, NLRP3, UBE2S, PKNOX2, CCL20, GPSM3, CDH17, ARAP3, SNAP91, WHAMM, MS4A7, SBK2, TNFSF9, TAGAP, PPP1R3C, GJB3, ROGDI, RAB26, CLIC2, ST8SIA4, MACC1, ACVRL1, PLAAT5, SLC18B1, ICAM5, PI3, ZIC2, IL37, ASTN2, PCOLCE2, GLP2R, JAKMIP3, MCUB, HPSE2, TFAP2A, CTSC, FIBIN, SAA1, PDE10A, NQO1, EREG, CSN3, SALL1, CSTA, ENTPD3, RIGI, ANGPTL5, GRIK4, IL1A, TFRC, GPRC5D, TSPAN9, BRSK1, IFNAR2, MOCOS, LAMA4, NR3C1, APLP1, GLUL, PTX3, RORB, SLC15A3, FIGNL2, NEURL3, BAMBI, SALL2, FMO3, RASSF10, CSF2, GPNMB, SCN9A, NANOS3, ERMP1, RAP2A, SLC31A1, ANTXR1, ELL2, G0S2, FOXC1, C7, IGFBP5, PPBP, GCH1, FCER1G, HMOX1, GPAM, GEM, PRR16, UNC13A, NEO1, BMX, MXD1, NT5C2, TESPA1, GPR85, MALT1, PDK4, RTN1, DYNC1I1, AGTR1, IRAK3, ICAM1, MMP2, NPL, FADS2, ITPKB, ECM1, IL1R2, BCAT1, CTSS, MCTP2, TM7SF2, MEFV, ABCG1, MMP17, CFB, CFAP119, ALAS1, MSR1, MMP12, B3GALT4, MTCL3, S1PR3, ADIPOR1, ABCC4, IL7, HCLS1, TCF7, CFAP57, RAB13, AKAIN1, CD86, APP, RHOU, TBC1D22B, PANX2, MTMR7, DAB2, BANK1, IL6, RHOBTB2, ARHGAP42, DSCC1, DNAH10, SCD, GAREM1, LDLR, CP, ITPK1, TSPAN8, DYRK3, ATF3, TICAM1, TSPAN13, PHYHIPL, GSAP, RBM47, AMPD3, PLXNC1, SLC6A2, SCNN1D, ABHD3, MFSD12, CPEB1, PLET1, CTSD, RSAD2, CTH, TCIM, CDKN2B, TBX3, SLC7A2, GPR84, HVCN1, PTGES, XKR8, TMEM190, PPFIBP2, BMP2, TNIP1, TRAF7, MMP9, RGS9BP, MTHFD2L, OLFML2B, TAT, TSC22D1, ZC3H12A, EDIL3, ATP6V0D2, VCAN, ADORA2B, NFKB2, FST, CLEC4E, IDH1, HSD17B3, RAB3A, IFNGR2, PTPRU, GRIP1, WDR17, ANKRD33, FAM20A, ECI2, CASP1, IL4R, STAT4, OASL, EBP, RFX3, ARSJ, DHTKD1, SEMA5A, TBC1D21, POU2F2, LYN, MED12L, WNT2, ARL5C, TAMALIN, CDKN1A, ADCY7, MSC, NPY, ENOX1, IER3, GRAMD1B, ANTXR2, KMO, CEBPB, CRISPLD1, B4GALT3, MFSD2A, RENBP, ATP7A, TAFA5, KITLG, CASZ1, PHACTR2, DRAM1, GLCCI1, KYAT1, SLC46A3, BCO2, BASP1, PPARA, PNMA2, CPED1, POGLUT2, AIFM2, RBM20, KISS1R, LY96, PAPLN, NOS2, FBXL2, ACSS3, NPTX1, GOLGA7B, SDC4, SLC27A6, SBK3, PTGIR, DHH, PLEKHS1, SYT7, TMEM256, REM2, FOXN4, TGM1, UMAD1, CEMIP2, PTCH2, NRXN2, DEPTOR, SLC22A23, LYPD3, LPXN, MAFG, HEY2, TECTB, NAAA, MMD, SLC1A2, LRP12, ATOH7, ABCA13, CFAP161, LIPG, ARL11, CA7, RELB, SOX15, RYR3, SOD2, SAT1, MMP3, EDNRB, DGKK, NYNRIN, NIPA1, PTPRE, CRYGN, WNT11, GFI1B, ADAMTSL1, FAXDC2, AGR2, BCHE, TNFRSF8, SNAP25, BIRC2, CHST2, ITGB8, CXCL2, FDCSP, HHIP, UBE2D1, SPRY3, UCP2, LCTL, SCN1B, PFKFB3, RTN4RL2, HCAR2, DOCK8, SLC31A2, POR, RASGEF1B, ANKMY1, COL28A1, CREB3L4, ARL4A, TP53I3, SMAGP, DMRTA1, SLC24A4, CLSTN3, HAL, FCER1A, CTNNA2, MMP13, TNFAIP6, ETHE1, OSGIN1, MMP1, IL1B, IFI6, ANK3, SLC16A13, BLVRB, ETV1, SLC16A6, TRPA1, RHOBTB3, KAT2B, PRDM1, KLF15, PIRT, IRAK2, PNKD, KDM5B, ENPP2, PIR, IL2RA, RGMA, LIMD2, LNX1, SCML1, CCN6, PLA2G2A, GSR, TRAF3IP2, CYTIP, LMO2, SBSN, VNN2, WNT9A, PLTP, SP8, C5AR1, ST8SIA5, CXCL8, PAQR8, TMEM179, ABCC5, BIRC3, CREG1, CA2, ALDH1L1, S100A8, CNTN1, ETFDH, TPD52L1, RPS6KA3, FBXO47, NFAM1, CFD, ADORA2A, NR2F1, BATF3, HRH1, PLA2G4A, CXCL1, RESF1, HSD11B1, SLC16A7, PHETA1, SERINC4, PTGR3, ADAMTS5, S100A12, FGD6, MUC16, PIM2, ENPP7, GCNT7

Column: 11010_2023_4779_MOESM11_ESM.csv--AADAT
Genes (1318): HUNK, PIMREG, PRDM16, CALHM3, SLC9A7, WDR31, PROKR2, CNN1, PRELP, TMEM106C, HIP1R, OSBPL3, TRIL, DIO3, SLC8A1, ENHO, GSTK1, RNF144B, FZD8, ABLIM1, HR, KERA, CARNS1, KLHL30, KRT13, LRFN4, PELI2, LGALSL, HSPB2, CCDC3, MNS1, ELN, PAK3, APCDD1L, IGFBP4, SEZ6L, VOPP1, ANLN, GPR153, IGDCC4, ANKRD63, SELENOP, POU2F3, KIFC1, VLDLR, SCML2, SYCP2, CISH, LRRC2, HMGB3, CAVIN1, CRIP2, CDCA2, MMP28, CAND2, DPT, ROR2, ASNS, VAT1L, MMP15, MAST1, SYT17, EPPK1, ARVCF, FAM184B, CRTAC1, CACNA2D2, SGCG, EMP1, JPH2, GPC3, BCR, NTRK2, CCNA2, KNTC1, EMILIN2, SOX8, SUN1, SYNM, TBX4, TNFRSF25, STOM, PRR11, CCDC172, FAM124A, PTHLH, TACR1, SHTN1, THBS1, CLIC6, TGFBI, NAV2, ATOH8, CDC42BPA, PMP22, SERPINB6, TDRD5, FBLN1, SAMD11, SFXN3, DEPDC7, SFRP2, CA9, RPH3AL, PPP1R14A, MFSD6, SPON2, MGLL, CILP2, SMTNL2, KLK5, RNF150, ACSM3, GGACT, MFHAS1, FXYD6, LTBP4, MFGE8, KIAA1549, CHST3, COBL, IFITM5, GJB2, OCIAD2, FEZ1, RFX2, F12, TSC22D3, ACOXL, CRLF1, RDX, HDAC9, BCL7A, BOK, UNC5D, SMYD2, CRIP3, CLGN, TRIM59, PRX, CLEC4F, EZR, CDH3, GINS2, CLEC2L, SAV1, TMEM108, NUSAP1, IQGAP2, PCBP4, FAM107A, CCN4, KRT12, TNFRSF11A, ARSL, CACNG4, SCN11A, GDF5, SLC40A1, NRBP2, NUF2, PHGDH, ARMCX2, KIAA0040, NOTCH3, SRPK3, SIX4, F2RL1, DDX43, TNFRSF21, GPR27, NIM1K, PLAC9, FAM81A, P2RX7, PODXL, IGFBP2, DLX5, FAM241B, GEN1, DENND2C, GAS6, ZFHX4, KBTBD8, SLC16A2, CD207, P3H2, NOSTRIN, ANKRD55, ISLR, SMTN, TMOD2, LARP6, TUBB3, MYLK2, ZFP36L2, IL17RE, HDAC11, FAM20C, SNTA1, VSTM2B, ABTB2, SEMA4F, CAPN5, NAT14, FOXP1, KIF11, SFRP4, CSPG4, SLC26A1, DNM1, ZNF185, MPPED1, CDKN3, NFATC2, HEMGN, FOXS1, GAS1, DYSF, GLI3, SSC5D, LGI3, TSPAN32, FMNL2, PAG1, SLC8A2, CDKL1, ACTN2, LMO7, LTBP2, DCLK1, SCRN1, CHRD, COL4A5, ERRFI1, OIP5, OPRK1, DDAH1, SORBS2, PRKAG3, SRPX, MLNR, DKK1, CMKLR2, SLC29A1, RGS10, TIPE3, OXTR, BACH2, FSD1, NIPSNAP1, FN3K, ESYT3, NREP, ELAPOR2, SNX31, LCN2, MKNK2, NTN3, ASPM, UACA, TMEM91, SLC26A3, LAD1, KIF20A, MST1R, LMOD1, C1QTNF3, MYH10, DIRAS1, RASL11A, ADAP1, MYO1D, SH2D3C, SPATA13, CABLES1, PLS3, LRRC8C, DLK1, PARP3, ZBTB16, ZNF521, CHMP4C, TCF19, CD248, DISP3, NEBL, NALCN, NPAS3, CHTF18, ABI3BP, ARSF, ANKDD1B, HSPB8, INSC, TOM1L1, SYNE2, DOCK3, TUBB6, PLA1A, PRSS12, AQP1, LAYN, SPC25, LOXL1, FGF9, GALNT16, TMSB10, HOXD4, YWHAH, CAPN11, ANO3, COPZ2, KRT16, KLF8, COLGALT2, INHBE, MAP2K6, SLC35G1, KCNG2, GSN, THSD1, PRR5L, SSC4D, ADM2, SLC2A4RG, CDK14, HIVEP3, CHML, TNFRSF6B, TNN, TCEA3, SDC3, LURAP1L, SYT1, TUB, BEX4, DIXDC1, PPIC, SEMA3B, ERO1A, IGDCC3, DPYSL3, NPDC1, GXYLT2, NDE1, ZDHHC1, KANK1, MB21D2, PDLIM1, NEXN, GIPC2, GPR37, ADAMTS2, MBNL3, GALNT10, SLC28A1, S100A10, SLC1A5, KRT6B, PDZD2, HSPG2, SFXN1, TK1, BAALC, STEAP2, F2R, AQP5, CAMKK1, ECM2, PTPRF, EFNA5, CDC42EP3, TPX2, TMC7, SGO2, LRRC15, DDIT4L, FGFR2, RNF152, BEAN1, OSBPL10, EBF2, PAWR, CCSAP, NXPH3, BUB1, GLIS1, CD34, LGR4, TRIM67, ATP2A3, EPS8, GDPD5, KCNMB1, CBLN2, GCA, DMD, COMP, PRUNE2, C1RL, LGALS3, ACKR2, KL, PFKP, ANXA3, TGM7, KIF26A, CHST13, ZNF618, PDLIM2, AIG1, F5, E2F7, ENTREP2, RPS6KA2, FUT7, FANCD2, GAS2L3, PLEKHB1, NPEPL1, FBP2, FN1, PALM3, CORO1A, PTN, ADAMTSL2, CYB5A, CHEK2, ITGA6, PRKCA, RASGEF1A, SLC22A4, CEMIP, PAQR6, EPHA8, GASK1A, RGS3, ALDH1L2, MPZL2, SGCD, NDC80, PMEPA1, SERPINF2, PRSS35, TSPAN11, CWH43, ADAMTS6, AZU1, CCBE1, WWC1, ZNF215, ADAM23, SRPX2, CYB561, UNC5A, MGP, HTR6, SCHIP1, TVP23A, CRIPTO, ABCA4, JADE3, FADS3, ARHGAP6, KLF2, ADGRL3, CLCN4, MSX2, MOB3B, MN1, SLCO5A1, AFAP1L2, NIBAN1, NFIX, THBS2, STAP2, STXBP6, CLSPN, NEFH, DKK4, MPRIP, SYNPO, AHNAK2, ANKRD34B, NCAM1, GUCY2D, MCAM, RNASE10, DRP2, KRT15, PRICKLE2, FKBP1B, PLXNA4, RNF208, FAR2, FBLN2, STC2, PLOD2, ARRDC4, SAMHD1, CLEC19A, ANO1, MOXD1, TNFRSF13C, PPL, SLC20A2, SH3RF3, AMN, PRC1, PLPPR3, SLC38A1, CAPN9, ADAMTS1, RASSF2, FAM78B, MAP1B, DAPP1, ZEB1, NTM, HOPX, LMCD1, LRRC17, PRXL2B, CMKLR1, ERCC6L, KIF1A, TNS3, SLC6A9, THBS3, SERPINF1, FOXO6, MXRA8, MRGPRF, SPOCK1, CDH13, TFEB, PCP4L1, MTMR11, DACT1, APC2, SIGIRR, BNIP3, NCAPG, TMOD1, SLC1A4, CDK5R1, VWA5B1, GADL1, SOCS2, ADAMTSL5, LOXL4, CARMIL1, CST6, AQP3, PRKAB2, JPH3, GRIK3, KCNE4, TXNIP, FSCN1, CYS1, FGF21, FGD4, NIPAL1, SCARF2, MUSTN1, GRIN3B, GATA6, ITGA7, TSPAN7, MAMLD1, HECW2, PCK2, PRAG1, CRABP1, SYCP1, SLC4A3, CGREF1, AEBP1, P4HA3, CLDN11, SCAI, OLFM2, CEP55, RNF175, ARHGAP22, OGN, TP53I11, CPVL, PSRC1, THBS4, CARS1, SYTL2, RGS11, SMC4, GUCY1B1, KCNH2, CLDN4, COL5A1, MXRA5, LRRC49, EDN1, POLQ, CCDC88A, SLC7A3, ZNF853, DYNLT5, OTULINL, CACNA1C, EID3, SPINT2, NOX4, LITAF, EGR3, PODN, SLC51B, SDC2, EPHB2, TOP2A, PALD1, KIAA1755, ADIRF, TIPE1, FGF13, BARD1, ENO3, NCAM2, OLFML1, KNL1, RASIP1, ANKRD37, FAM13C, TNC, AUTS2, EVPL, LHFPL6, ARL14, KRT36, SH2D6, KIF26B, ABLIM3, BICD1, ATP11A, FRRS1L, MYBL2, PDE5A, SLC25A15, ATG4A, PMEL, LRATD2, IRF6, EIF4E3, CIDEA, NEURL1, DPF1, CLIC4, PLAAT1, RAB40B, MATN4, ARC, RTKN2, COL12A1, CDC20, TIFA, DUSP22, CPZ, PLCD1, NDRG1, SPATA20, UMODL1, CST3, GYG2, RNASEH2B, DIPK1C, TRAIP, PDGFB, UBXN11, SYNC, EHD2, EFNA2, KCNN1, COL4A1, CDCA7L, FRMPD3, WFDC1, CCDC92, CCDC170, CHRDL2, PHLDB1, ANKRD34A, SLC43A1, TINAGL1, DES, ITGA11, RIMKLA, TLN2, CCN1, TGFB1, CXXC5, ARHGDIB, PCSK6, BLK, NPTXR, GREM1, KATNAL2, LMAN1L, ACAN, KLHL29, HJURP, ZCCHC24, L1CAM, VWA1, TYRO3, SHC4, ELFN2, MIS18BP1, AMIGO2, BAIAP2L2, CRIP1, CALHM2, ALB, GPM6B, TOX, CCNA1, MITF, KLF10, TSPAN18, SCUBE1, COL15A1, FAM162A, SNED1, ITGA9, RUNX1T1, TRAF5, LRRC31, RHBDL1, CAPN6, CACNA2D3, HS3ST1, TNNI1, ATP1A2, PRG4, PDGFC, LOX, TRIM9, PDE7A, CENPL, FAM167A, FSD1L, TAGLN, PODXL2, ADAM19, MUC1, FNDC1, REPS2, NYAP1, ADD2, CALHM5, CCDC33, FANCB, COL8A1, CEP128, RASGRF2, GFRA2, ACKR4, FGFR4, CDRT4, ADGRG6, TM4SF1, PKP1, GLI2, CD9, KLC3, ABTB3, CDO1, SORCS2, KLK10, DLC1, BUB1B, MYO5B, NPTX2, SYNGR3, CAMK4, SPEG, HHIPL2, PKDCC, VWA3B, APBB2, WNT10B, SCX, GALNT15, TNR, PRRT2, PADI2, CCDC149, ECHDC3, SORBS1, PTGIS, PRKAG2, LRRC20, GP1BB, SKA3, GUCY1A1, SAPCD2, KRT19, KIF20B, EMILIN3, DNAJC5B, ZBTB7C, TENM4, EPHB3, AKNA, BIRC5, ZCCHC18, RSPO1, SUSD5, KIF4A, CHRNB3, GPR146, ADRB2, CASQ1, CNGB1, EGR2, TESMIN, PLB1, PLEKHA7, AP1S2, ZNF385B, IZUMO1, PXDC1, CDC42EP2, PALM, TNIK, CA3, ECT2, PKMYT1, FXYD1, PAK6, VSTM5, UNC5B, ADGRB1, PHEX, TNFRSF19, ZGRF1, APOD, CCDC158, DGKI, PALMD, SEC16B, FBLN7, PDLIM4, CD109, SEL1L3, GLI1, PHF19, MFAP5, AXL, CLIP4, KIF2C, LSP1, LMNA, COL23A1, CASP14, SPTBN4, ADAMTS19, TSHZ3, PPP1R13L, GPT2, PLEKHG5, VSIG1, ITGB7, TMEM14A, HNMT, MMP24, KCNC4, SHANK3, PLEKHA2, FGF22, ANKRD1, KLF5, DTNB, LAMC3, LRFN1, ELMOD1, PCOLCE, ARAP2, TMEM52, PVALB, TMTC1, ACTA2, PDLIM3, CTNNBIP1, MYOZ3, MYO1G, DSG2, ISM2, ROR1, MLPH, SPSB4, NCAPG2, DBNDD1, ADAM15, ZNF367, SCUBE2, CROCC2, ZNF365, STMN1, FGF10, SPINK8, ISLR2, RASSF4, CENPK, PCNX2, TRPM8, KRT6C, PLCE1, SGMS2, ADGRA2, OMD, ZNF385D, ADRB3, CDH6, QSOX1, PLEKHA6, MPP7, RASL10A, UPK1B, FANCI, TIMD4, CYTH3, CAVIN3, EFCC1, TSPAN33, SDR42E1, RELN, CNNM1, NCAPH, PIK3IP1, HHEX, ADAMTS16, SPMAP2, SLC38A5, ZNF395, CSPG5, PSTPIP2, PLEKHD1, IRX3, GALNT18, LZTS1, CCNB2, COL26A1, ABCB11, KCNK9, TTC7A, LRP1B, BRIP1, CSRP1, FBLN5, PPP1R3B, RNFT2, SH3BGR, KCNN4, NES, ILDR2, CELSR2, EPOR, TYMP, MBOAT2, CENPE, PTCHD1, NEURL1B, BEND6, MTSS2, NGEF, APPL2, CCN2, RNF157, MYCN, MIPOL1, CARD10, NIPAL2, CDON, PPP2R3A, TTC39C, XIRP1, SHF, MMRN2, SHROOM3, MKX, PGGHG, SPTB, FBXL16, DLGAP5, JDP2, PPFIBP1, DDIT4, EXOC6, GRAMD4, SRR, TAGLN3, ENPP5, MYL9, DIAPH3, PEG10, ESR1, KCNA2, SPATS2L, ATL1, KCNA1, IQGAP3, SPAG6, COLEC12, ARRB1, VASH2, NT5M, ZBED8, B4GALNT4, ABCB1, IL16, SNX24, ZDBF2, KBTBD12, CKS2, RPRML, LRIG1, PENK, ABCC3, CNKSR3, DNAH3, OAF, PLEKHG4, TACSTD2, P4HA1, MXI1, INPP1, ARHGEF28, GLIS2, DLX6, TNFSF10, CCN5, CATSPERD, TUBB2A, PAPSS2, SH3PXD2A, RGL3, IQCN, CDH1, BMF, GABRA3, VGLL3, LOXL2, PAMR1, ADCY2, CREB3L1, COL1A1, NEDD4, ADAMTS14, MFAP4, EPN2, SERPINB5, TJP2, PABPC4L, RCAN3, TBC1D32, LFNG, GHR, RGS5, ERG, NLGN1, MYBL1, TTK, FBXO17, CDCP1, TF, ALX4, EEF2K, GREB1, ODAD2, GAS7, AHNAK, ENPP1, FAM184A, AMPH, COL11A1, RASL11B, CTSL, HES4, NIPAL4, CHAC1, PLXNA2, RAB39B, SH2D3A, CD38, LINGO1, ADRA1B, PCGF5, STING1, ADCY5, MATCAP2, CALB2, COL6A3, BOC, ELF5, SYNPO2, JAG1, DKK2, TEAD4, MCM5, VIM, SH3RF2, CAMK2D, BAIAP2, KRT27, DHRS3, SPC24, CD52, COL18A1, HTR1D, CAP2, HSPB7, ASPN, ARL4D, SLC16A8, SKA1, COL9A2, SACK1D, AK1, FLNC, SOX30, GPX3, TLL1, CPQ, JCAD, CDCA7, SIX1, TIMP4, PSAT1, DHRS7, NPFFR2, LRG1, ATP10A, ITGBL1, COL1A2, BMP8B, YBX3, SULT4A1, AQP7, ELFN1, PLPPR4, LIX1, NFATC1, PTH1R, MMP23B, EPHX1, LIMS2, CLDN23, KRT14, RAP1GAP2, RHCE, EPHA10, ADRA1A, MYH11, RAC3, SOX6, MCTP1, CACNA1H, ECSCR, MCM4, PRKAA2, AMZ1, FHDC1, PTGFRN, GNB5, CHRDL1, FOXP4, RHOB, EDN2, SETBP1, COL6A2, NRIP2, COL4A2, HAPLN3, CSGALNACT1, CLDN3, DOCK5, SSX2IP, CCDC190, MTHFD1L, ANKH, CBFA2T3, MATN2, ANO7, AUNIP, MYO7A, LAMA3, SACS, CCDC181, PLAT, GPR39, MTHFD2, NXPH4, MYBPC2, SMOC2, HCN2, SLC7A1, RIPK4, GPRC5B, CLDN2, LMTK1, KIF23, AMOT, DACT3, CKAP2, KNSTRN, SBSPON, MALL, ARHGAP33, FAM25A, IL22RA1, POC1B, HMGN3, TRIM29, THAP10, SOX9, KIF15, STK38L, KCTD1, RACGAP1, SVEP1, S100A2, FZD7, POSTN, GPC1, RUNDC3B, RCAN2, GDF6, TRIM35, NRCAM, JAG2, EPYC, KCNG1, FUT1, KIF18A, ENDOU, TUBB1, GPC4, ARHGEF37, NCCRP1, TRIM16, JUP, SLC44A4, MXRA7, P4HTM, KCNK2, TCP11L1, PI16, THY1, TCF7L1, PDZRN4, CRYAB, ZBED3, CSDC2, FOXM1, RFLNB, ALS2CL, EFNA3, RDM1, SGIP1, PAK1, LYNX1, PPM1N, CFAP44, ARHGEF10, FGF19, APCDD1, ARHGEF26, WSCD2, GLDC, TNS1, MEGF6, NT5E, RTP3, NELL2, PPP1R9A, KREMEN1, EEPD1, CLDN6, PITPNM3, MKI67, RGS22, MAP3K20, GRP, KCTD16, PGM5, COL13A1, RMI2, NEK2, FHIP1A, STEAP1, EIF4EBP1, SHISA8, NET1, CFI, PYCR1, IRAG1, IMPA2, EFEMP2, HTR1B, ZNF704, INKA1, CENPF, LDHD, TET1, CRY2, UBE2QL1, NRIP3, STPG1
